Paper: PMC12780219
Gene lists read by software from the paper's tables and supplementary files (Rummagene). Names were converted to human gene symbols, whatever the organism studied; row order is not kept.

Column: 41419_2025_8355_MOESM5_ESM.pdf-0-KCNMA1
Genes (41): TGFBI SLFN11 SLC3A2 LRRC8A BIN1 ARID1A NEDD4L DAPK3 CYP1B1 MDM2 PDXK LRRC8D SLC22A3 NF2 NEK11 CDH1 VIM ITPR1 DYRK2 RGS10 SLC31A1 ATP1B1 BOK SETD2 MSH2 BRIP1 MSH6 RBMS3 WWOX THBS1 FANCI TIMP2 TIMP3 PTGS2 DICER1 NTRK3 TRAP1 AIFM1 BLM CRYAB RBM3

Column: 41419_2025_8355_MOESM5_ESM.pdf-1-GDF15
Genes (54): SNAI2 TXNDC17 EPHA2 PMEL CFLAR GSTP1 CUEDC2 ATP6V1A CLDN4 KDM3A SOX8 NOTCH3 XPA SIX1 PBXIP1 ERCC5 RAD52 FANCF XPC HSF1 SIRT3 POLH MMP7 GSN SERPINE1 IKBKB DKK1 ARIH1 ALKBH3 GADD45A PSMB10 NAP1L3 SFN SMARCA2 ABCC3 SOX9 HBEGF TNFAIP8 CARD10 YAP1 SQSTM1 ABCC5 PDK4 PPARGC1A PRR13 PPM1D ACTA2 TEAD3 ALDH3A1 PIK3R1 NAPSA CD55 KLF5 TWIST1

Column: 41419_2025_8355_MOESM5_ESM.pdf-2-CD44
Genes (28): PPL NOTCH1 DVL3 EDNRA ABRAXAS2 HELQ H6PD PTPN3 ITGB8 HSPB1 ABCA8 USP35 RAD51C ACSS2 ITGA6 MVP STAT3 HCFC1R1 DVL2 ID1 GPX4 ERCC1 SERPINB3 IL7 ATG14 PAK1 RELA TBX2

Column: 41419_2025_8355_MOESM5_ESM.pdf-3-Gene_name
Genes (19): NOTCH1 IRF1 SMPD1 CD40 MOAP1 BOK SLC3A2 PDCD4 MSH2 TNFSF10 CASP3 BHLHE40 NKX2-8 LRRC8A AIFM1 MAPK13 TP53 MLH1 PML

Column: 41419_2025_8355_MOESM5_ESM.pdf-4-ST6GAL1
Genes (54): MAP2K1 YWHAG XPA DVL3 SMO PXN CUEDC2 PRR13 CLPTM1L HOXB4 SMARCE1 PGD CCNI MGMT HOXB3 SUSD2 RELB CLOCK PIK3CA GSTM4 TMEM98 CUL4A SOD2 POLD2 SLC39A4 IKBKB PTK2 ADAM9 SRPK2 RBBP8 HSF1 HDAC1 GOLPH3 PDPK1 CDK4 ATP6V1A ABCC3 BMI1 MTRR HOXA4 ATP11B SQSTM1 DDR1 RAB18 LMO4 SPARC CLU HBEGF IL6 MAP1LC3A BAG3 PTPN3 ATP6V0B FN1

Column: 41419_2025_8355_MOESM5_ESM.pdf-5-ARHGDIB
Genes (54): EIF4E ITGB8 PBXIP1 USP22 SLC1A5 NFKB2 EIF4G2 ATP6V1B2 SIX1 STAT5A SOX2 TBCE LDLR AKR1B10 ALKBH3 TIMELESS GPRC5A GDF15 RECQL4 MDM2 NCOA3 ENPP2 ABCC4 CYP1B1 AREG GSTP1 TAB3 GSR SLC7A11 HEY1 MUC1 ATR RNF2 NEDD4 PDK4 SREBF2 SMARCA4 BIRC2 HOXB7 HMGCR ANXA3 KAT2B UGCG YAP1 NRP2 TRIM27 ABCC5 ABCC1 POLD1 BSG TRIM65 FASN URI1 ERBB3

Column: 41419_2025_8355_MOESM5_ESM.pdf-6-FSTL1
Genes (52): TET1 DCLRE1A TP63 AMBRA1 ROR2 NBN AKR1C3 FANCC PIK3R1 CHUK MTOR PROM1 SIK2 TEAD4 NEDD8 PPARGC1B ENG COX7A2 PIK3R2 PTCH1 RAD52 UIMC1 MT1A PARK7 ABCG2 CLDN7 CSF1 CAMK2D PTGS2 IKBKE CCL2 MYD88 BMPR1A SNAI2 IL7 FGFR2 EIF2AK3 YY1 MAST1 EZR E2F1 ERCC5 ATG7 HSPB1 DUSP1 MALT1 SLC7A5 MTDH HECTD3 ABCA8 FZD8 PPM1D
